Paper: PMC6205363
Source: Rummagene, which extracts columns of genes from supplementary tables. Genes are given as human symbols even where the study used another organism, and not in the table's order.

Column: main.nxml--Gene_Symbol
Caption: **Table 2**  Proteins with significantly differential abundances during time in chicken challenged with Escherichia coli lipopolysaccharide endotoxinA2ML4AHSGAPOA2C3CFDCOL1A1CPFGAFGBFGGHPS5HPXITIH2LCN8ORM1POSTNSERPINA3TFTGFBI
Genes (67): AGRN AHSG ALPP ANPEP APOA1 APOA2 APOA4 APOH ATRN C1QTNF3 C3 C4A CFD CFHR2 CLEC3B CLU COL1A1 COL1A2 COL5A1 COL6A1 CP CPN2 CST3 ENO1 F13A1 F13B FBLN1 FETUB FGA FGB FGG FN1 HBG2 HPS5 HPX HRG HSPG2 IGFALS IGLL1 IL6ST ITIH2 ITIH3 KNG1 KRT8 LCAT LCN8 LRRC15 LUM ORM1 PLG POSTN PROS1 SCARA5 SERPINA3 SERPINA4 SERPINA5 SERPINC1 SERPINF1 SMC4 SPARC SPINK5 TF TFRC TGFBI TNC VNN1 VTN

Column: main.nxml--Gene_symbol
Genes (18): AHSG APOA2 C3 CFD COL1A1 CP FGA FGB FGG HPS5 HPX ITIH2 LCN8 ORM1 POSTN SERPINA3 TF TGFBI
